Paper: PMC5053742
Gene lists read by software from the paper's tables and supplementary files (Rummagene). Names were converted to human gene symbols, whatever the organism studied; row order is not kept.

Column: oncotarget-07-28510.nxml--Symbol
Caption: To confirm the results of the screening, we measured TPC**1**  List of the 14 antiproliferative hits identified in TPC1 cellsAGC: cAMP-dependent, cGMP-dependent and protein kinase CAKT2PKN1PRKACBCMGC groupAKAP9MAP3K7IP1GPCR coupled kinasesGRK4STE: serine/threonine kinase familyMAPKAPK2TK: tyrosine kinasesEPHA2EPHA7EPHB2EPHB6FYNHCKTKL: tyrosine kinase likeLIMK1
Genes (14): AKAP9, AKT2, EPHA2, EPHA7, EPHB2, EPHB6, FYN, GRK4, HCK, LIMK1, MAPKAPK2, PKN1, PRKACB, TAB1
